Paper: PMC4583797
Source: Rummagene, which extracts columns of genes from supplementary tables. Genes are given as human symbols even where the study used another organism, and not in the table's order.

Column: v1.xml-Table_3-Gene
Genes (34): AGER, CDHR3, CDK2, CLEC16A, DENND1B, DEXI, EMSY, GAB1, GATA3, GSDMB, HLA-DPA1, HLA-DQB1, IKZF4, IL13, IL18R1, IL2RB, IL33, IL33R, IL6R, LRRC32, NOTCH4, ORMDL3, PBX2, PDE4D, PYHIN1, RAD50, RORA, SMAD3, TNIP1, TSBP1, TSLP, USP38, WDR36, ZBTB10

Column: v1.xml-Table_4-Gene
Genes (9): GSDMB, HLA-DQB1, IL13, IL18R1, IL33, IL33R, RAD50, TSLP, WDR36

Column: v1.xml-Table_5-Gene
Genes (8): CDHR3, CLEC16A, DEXI, EMSY, NOTCH4, SMAD3, TNIP1, ZBTB10

Column: v1.xml-Table_6-Expressed_Gene
Genes (23): CDHR3, CDK2, DENND1B, GAB1, GATA3, GSDMB, HLA-DQB1, IKZF4, IL18R1, IL2RB, IL33, IL33R, IL6R, NOTCH4, ORMDL3, PDE4D, PYHIN1, RORA, SMAD3, TNIP1, TSBP1, USP38, ZBTB10
